Gene lists read by software from the paper's tables and supplementary files (Rummagene). Names were converted to human gene symbols, whatever the organism studied; row order is not kept.

Genes (42): AK4, ALDOA, ALDOC, AMPD3, B3GALT6, CASP6, CP, DCN, EGFR, ENO1, FAM162A, GAA, GCK, GPI, GRHPR, GYS1, HEXA, HSPA5, JMJD6, JUN, KDM3A, LDHA, LXN, NDRG1, P4HA1, P4HA2, PDK1, PFKL, PFKP, PGK1, PGM1, PLIN2, S100A4, SELENBP1, SERPINE1, SLC25A1, SLC2A1, SULT2B1, TGFBI, TPI1, VEGFA, VHL
Column: mmc5.xlsx-HYPOXIA_LC-MSMS_5468-PROBE
Caption: See also Figures S3–S5 and Tables S2, S3, and **S4**  Table S4, GSEA Core Enrichment Genes, Related to Figure 4

Genes (104): ADM, ADORA2B, AK4, ALDOA, ALDOC, AMPD3, ANGPTL4, ANKZF1, ANXA2, B3GALT6, BGN, BHLHE40, CASP6, CAV1, CHST2, CITED2, CP, DDIT4, DTNA, DUSP1, EFNA1, EGFR, ENO1, ENO2, ENO3, ERO1A, ERRFI1, F3, FAM162A, FOS, FOSL2, FOXO3, GAA, GALK1, GCNT2, GPC4, GRHPR, GYS1, HACL2, HDLBP, HEXA, HK2, HMOX1, HOXB9, HS3ST1, IER3, IGFBP3, INHA, IRS2, JUN, KDELR3, KDM3A, KLF6, LDHA, LOX, LXN, MAFF, MAP3K1, MIF, MYH9, NAGK, NDRG1, NFIL3, P4HA1, P4HA2, PDGFB, PDK1, PFKFB3, PFKL, PFKP, PGF, PGK1, PGM2, PKP1, PLAC8, PLAUR, PLIN2, PNRC1, PPARGC1A, PPFIA4, PPP1R15A, SDC2, SDC4, SELENBP1, SERPINE1, SLC25A1, SLC2A1, SLC2A5, STBD1, STC2, SULT2B1, TES, TGFB3, TGFBI, TGM2, TIPARP, TNFAIP3, TPD52, TPI1, UGP2, VEGFA, VLDLR, WSB1, ZFP36
Column: mmc5.xlsx-HYPOXIA_RNASEQ_14304-PROBE
Caption: See also Figures S3–S5 and Tables S2, S3, and **S4**  Table S4, GSEA Core Enrichment Genes, Related to Figure 4

Genes (39): APOA1, APOC1, APOC3, BMP1, C2, C3, C8A, C8B, C8G, C9, CFB, CFH, CFI, CLU, CPB2, CPN1, CTSB, CTSH, F10, F12, F2, FGA, GSN, HRG, HTRA1, ITIH1, KLKB1, LAMP2, MBL2, PF4, PLG, S100A13, SERPINC1, SERPINE1, SERPING1, SIRT2, TF, THBS1, TIMP3
Column: mmc5.xlsx-COAGULATION_LC-MSMS_5468-PROBE
Caption: See also Figures S3–S5 and Tables S2, S3, and **S4**  Table S4, GSEA Core Enrichment Genes, Related to Figure 4

Genes (64): ANG, APOC1, C1QA, C3, CAPN5, CASP9, CD9, CFI, CLU, CPN1, CRIP2, CTSB, CTSE, CTSH, DUSP14, DUSP6, F10, F2, F2RL2, F3, FBN1, FGA, FGG, FN1, FURIN, GDA, GNG12, GP1BA, GSN, HMGCS2, HPN, HRG, ISCU, ITGA2, ITGB3, LAMP2, LGMN, LRP1, MAFF, MMP14, MMP15, MMP2, MMP3, MMP8, MMP9, MSRB2, P2RY1, PDGFB, PECAM1, PLAU, PLEK, PROS1, PROZ, PRSS23, S100A1, SERPINE1, SERPING1, SPARC, THBD, THBS1, TIMP1, TIMP3, VWF, WDR1
Column: mmc5.xlsx-COAGULATION_RNASEQ_14304-PROBE
Caption: See also Figures S3–S5 and Tables S2, S3, and **S4**  Table S4, GSEA Core Enrichment Genes, Related to Figure 4

Genes (28): ADAR, B2M, BST2, CASP8, CD74, CMPK2, CNP, EIF2AK2, GBP4, IFI30, IFI35, IFIH1, IFITM3, ISG20, LAP3, LGALS3BP, MOV10, NUB1, PARP9, PNPT1, PSMA3, PSMB8, PSMB9, PSME1, PSME2, TAP1, TDRD7, WARS1
Column: mmc5.xlsx-INTERFERON_A_LC-MSMS_5468-PROBE
Caption: See also Figures S3–S5 and Tables S2, S3, and **S4**  Table S4, GSEA Core Enrichment Genes, Related to Figure 4

Genes (57): ADAR, B2M, BATF2, BST2, CASP8, CCRL2, CD74, CNP, CSF1, CXCL10, DDX60, DHX58, EIF2AK2, ELF1, GBP2, GBP4, GMPR, IFI44, IFIT3, IFITM1, IFITM2, IFITM3, IRF1, IRF7, ISG15, LAMP3, LAP3, LGALS3BP, LPAR6, LY6E, MOV10, MX1, NMI, PARP14, PLSCR1, PNPT1, PROCR, PSMB8, PSMB9, PSME2, RIPK2, RSAD2, RTP4, SAMD9L, SLC25A28, SP110, STAT2, TAP1, TDRD7, TENT5A, TMEM140, TRIM14, TRIM26, TXNIP, UBA7, UBE2L6, WARS1
Column: mmc5.xlsx-INTERFERON_A_RNASEQ_14304-PROBE
Caption: See also Figures S3–S5 and Tables S2, S3, and **S4**  Table S4, GSEA Core Enrichment Genes, Related to Figure 4

Genes (37): ACP1, ADH5, ALDH9A1, APOE, ASL, BPHL, CASP6, CBR1, CES1, CFB, CROT, CRP, DCXR, DDT, ECH1, ELOVL5, EPHX1, F10, FAH, FETUB, GSS, GSTT2, HRG, HSD11B1, ITIH1, ITIH4, MBL2, MCCC2, NFS1, PLG, POR, PYCR1, RAP1GAP, RBP4, SERPINE1, UPP1, VTN
Column: mmc5.xlsx-XENOBIOTIC_LC-MSMS_5468-PROBE
Caption: See also Figures S3–S5 and Tables S2, S3, and **S4**  Table S4, GSEA Core Enrichment Genes, Related to Figure 4

Genes (93): ABCC3, ACOX1, ACOX3, ACP2, ALAS1, ALDH2, ALDH3A1, ALDH9A1, AOX1, AP4B1, ARG1, ASL, ATP2A2, BPHL, CASP6, CAT, CBR1, CD36, CNDP2, CROT, CSAD, CYB5A, CYP27A1, CYP2S1, DCXR, DDT, DHPS, DHRS7, ECH1, ENTPD5, EPHA2, EPHX1, ESR1, ETS2, F10, FAH, FAS, FETUB, GABARAPL1, GCNT2, GNMT, GSR, GSS, GSTA3, GSTM4, GSTO1, GSTT2, HACL1, HES6, HGFAC, HMOX1, HRG, HSD11B1, IGF1, IGFBP4, ITIH4, JUP, LCAT, MAOA, MCCC2, NDRG2, NINJ1, NPC1, PDK4, PDLIM5, PGD, POR, PPARD, PROS1, PTGES, PTGR1, PTS, RAP1GAP, RETSAT, SERPINE1, SLC12A4, SLC1A5, SLC35B1, SLC35D1, SLC46A3, SMOX, SPINT2, SSR3, TAT, TMBIM6, TMEM176B, TMEM97, TNFRSF1A, TTPA, UPB1, UPP1, VTN, XDH
Column: mmc5.xlsx-XENOBIOTIC_RNASEQ_14304-PROBE
Caption: See also Figures S3–S5 and Tables S2, S3, and **S4**  Table S4, GSEA Core Enrichment Genes, Related to Figure 4

Genes (49): ADAR, B2M, BST2, CASP8, CD74, CDKN1A, CFB, CFH, CMPK2, EIF2AK2, FGL2, GBP4, IFI30, IFI35, IFIH1, IFITM3, ISG20, ISOC1, LAP3, LGALS3BP, MTHFD2, NAMPT, NFKB1, PFKP, PNP, PNPT1, PSMA2, PSMA3, PSMB10, PSMB2, PSMB8, PSMB9, PSME1, PSME2, PTPN1, PTPN2, PTPN6, SAMHD1, SERPING1, SRI, STAT3, TAP1, TAPBP, TDRD7, TOR1B, UPP1, VAMP8, WARS1, ZBP1
Column: mmc5.xlsx-INTERFERON_G_LC-MSMS_5468-PROBE
Caption: See also Figures S3–S5 and Tables S2, S3, and **S4**  Table S4, GSEA Core Enrichment Genes, Related to Figure 4

Genes (91): ADAR, ARID5B, B2M, BATF2, BST2, CASP8, CCL2, CCL5, CD274, CD38, CD40, CD74, CD86, CIITA, CMKLR1, CSF2RB, CXCL10, DDX60, DHX58, EIF2AK2, FAS, FGL2, GBP4, ICAM1, IFI44, IFIT1, IFIT3, IFITM2, IFITM3, IFNAR2, IL15RA, IL18BP, IRF1, IRF5, IRF7, ISG15, LAP3, LATS2, LCP2, LGALS3BP, LY6E, MVP, MX1, MYD88, NAMPT, NFKB1, NLRC5, NMI, NOD1, OAS2, OAS3, PARP14, PDE4B, PFKP, PLSCR1, PSMB8, PSMB9, PSME2, PTPN1, PTPN6, RBCK1, RIGI, RIPK2, RNF213, RSAD2, RTP4, SAMD9L, SERPING1, SLC25A28, SOCS3, SP110, SRI, SSPN, ST8SIA4, STAT2, STAT3, TAP1, TAPBP, TDRD7, TNFAIP2, TNFAIP3, TRIM14, TRIM26, TXNIP, UBE2L6, UPP1, VAMP5, VAMP8, WARS1, XAF1, ZBP1
Column: mmc5.xlsx-INTERFERON_G_RNASEQ_14304-PROBE
Caption: See also Figures S3–S5 and Tables S2, S3, and **S4**  Table S4, GSEA Core Enrichment Genes, Related to Figure 4

Genes (60): AK4, AKR1A1, ALDH7A1, ALDH9A1, ALDOA, B3GALT6, BPNT1, CASP6, CLDN3, CYB5A, DCN, EGFR, ENO1, ENO2, FAM162A, FKBP4, GALE, GALK1, GFPT1, GFUS, GMPPB, GOT2, GUSB, GYS1, HAX1, HDLBP, HS2ST1, HSPA5, LDHA, MDH1, MDH2, ME1, ME2, MIF, NDUFV3, NOL3, NSDHL, NT5E, P4HA1, P4HA2, PAXIP1, PFKP, PGAM1, PGK1, PGLS, PGM2, PLOD1, PLOD2, PMM2, PPIA, QSOX1, RPE, SLC16A3, SLC25A10, SOD1, TGFBI, TPI1, TXN, UGP2, VEGFA
Column: mmc5.xlsx-GLYCOLYSIS_LC-MSMS_5468-PROBE
Caption: See also Figures S3–S5 and Tables S2, S3, and **S4**  Table S4, GSEA Core Enrichment Genes, Related to Figure 4

Genes (83): ADORA2B, AGL, AGRN, AK4, ALDH7A1, ALDH9A1, ALDOA, ANGPTL4, ANKZF1, B3GALT6, B4GALT1, B4GALT7, CACNA1H, CAPN5, CASP6, CD44, CHPF, CHPF2, CITED2, CLDN3, CLN6, COG2, CYB5A, DDIT4, DSC2, EGFR, EGLN3, ELF3, ENO1, ENO2, ERO1A, FAM162A, GAL3ST1, GALE, GALK1, GFPT1, GFUS, GLCE, GMPPA, GMPPB, GNPDA1, GPC4, GUSB, GYS1, HK2, HS2ST1, IER3, IGFBP3, IRS2, KDELR3, LHPP, ME1, MED24, MERTK, MET, MIF, MPI, NDUFV3, NOL3, P4HA1, P4HA2, PFKP, PGK1, PGLS, PGM2, PKP2, PLOD1, PPFIA4, QSOX1, RBCK1, SDC2, SDHC, SLC16A3, SLC25A10, SLC35A3, SOX9, STC2, TGFA, TGFBI, TPI1, UGP2, VEGFA, XYLT2
Column: mmc5.xlsx-GLYCOLYSIS_RNASEQ_14304-PROBE
Caption: See also Figures S3–S5 and Tables S2, S3, and **S4**  Table S4, GSEA Core Enrichment Genes, Related to Figure 4

Genes (108): AK2, ANP32E, ASF1A, ASF1B, ATAD2, AURKB, BRCA2, BRMS1L, CBX5, CCP110, CDC20, CDCA8, CDK1, CDK4, CDKN1B, CDKN2C, CENPE, CHEK1, CKS1B, CKS2, CSE1L, CTCF, DCK, DEK, DLGAP5, DNMT1, EED, EZH2, FASTKD4, GINS1, GINS4, GSPT1, H2AX, HELLS, HMGB2, HMGB3, HMMR, HNRNPD, IPO7, KIF22, KIF2C, KPNA2, LBR, LIG1, LMNB1, LYAR, MAD2L1, MCM2, MCM3, MCM4, MCM5, MCM6, MCM7, MKI67, NAP1L1, NASP, NCAPD2, NOLC1, NUP107, PAICS, PCNA, PDS5B, PHF5A, POLA2, POLD1, POLD2, POLE, POLE4, PPP1R8, PRIM2, PRPS1, PSIP1, RACGAP1, RAD21, RANBP1, RFC1, RFC2, RFC3, RNASEH2A, RPA1, RPA2, RPA3, RRM2, SLBP, SMC1A, SMC3, SMC4, SMC6, SPC24, SPC25, SRSF2, SSRP1, STAG1, STMN1, SYNCRIP, TCF19, TIMELESS, TIPIN, TMPO, TOP2A, TRA2B, TRIP13, TUBG1, UBE2S, UBE2T, UBR7, XPO1, ZW10
Column: mmc5.xlsx-E2F_TARGETS_LC-MSMS_5468-PROBE
Caption: See also Figures S3–S5 and Tables S2, S3, and **S4**  Table S4, GSEA Core Enrichment Genes, Related to Figure 4

Genes (155): AK2, ANP32E, ASF1A, ASF1B, ATAD2, AURKA, AURKB, BARD1, BIRC5, BRCA1, BUB1B, CBX5, CCNB2, CCNE1, CCP110, CDC20, CDC25A, CDC25B, CDCA3, CDCA8, CDK1, CDK4, CDKN1A, CDKN1B, CDKN2A, CDKN2C, CDKN3, CENPE, CENPM, CHEK1, CHEK2, CIT, CKS1B, CKS2, CSE1L, CTCF, CTPS1, DCK, DEK, DIAPH3, DLGAP5, DNMT1, DSCC1, DUT, E2F8, EIF2S1, ESPL1, EXOSC8, EZH2, GINS1, GINS3, H2AX, H2AZ1, HELLS, HMGA1, HMGB2, HMGB3, HMMR, HNRNPD, HUS1, ILF3, ING3, IPO7, KIF18B, KIF22, KIF2C, KPNA2, LBR, LIG1, LMNB1, LYAR, MAD2L1, MCM2, MCM3, MCM4, MCM5, MCM6, MCM7, MELK, MKI67, MMS22L, MXD3, MYBL2, NAP1L1, NASP, NBN, NCAPD2, NME1, NOLC1, NOP56, NUDT21, NUP107, NUP205, ORC2, ORC6, PA2G4, PAICS, PCNA, PDS5B, PHF5A, PLK1, PLK4, POLA2, POLD1, POLD2, POLD3, POLE, PPM1D, PPP1R8, PRIM2, PRPS1, PSIP1, RACGAP1, RAD1, RAD21, RAD51AP1, RAN, RANBP1, RBBP7, RFC1, RNASEH2A, RPA1, RPA2, RPA3, RRM2, SLBP, SMC1A, SMC3, SMC4, SMC6, SPAG5, SPC24, SPC25, SRSF2, SSRP1, STAG1, STMN1, SYNCRIP, TACC3, TCF19, TIMELESS, TIPIN, TK1, TMPO, TOP2A, TRA2B, TRIP13, UBE2S, UBE2T, UBR7, USP1, WEE1, XPO1, XRCC6, ZW10
Column: mmc5.xlsx-E2F_TARGETS_RNASEQ_14304-PROBE
Caption: See also Figures S3–S5 and Tables S2, S3, and **S4**  Table S4, GSEA Core Enrichment Genes, Related to Figure 4

Genes (91): AURKB, BRCA2, BUB3, CCNA2, CDC20, CDK1, CDK4, CDKN1B, CDKN2C, CENPE, CHAF1A, CHEK1, CKS1B, CKS2, CTCF, CUL4A, CUL5, DR1, EWSR1, EZH2, GSPT1, H2AX, H2BC12, HMGB3, HMMR, HNRNPD, HSPA8, INCENP, KIF11, KIF20B, KIF22, KIF23, KIF2C, KIF5B, KPNA2, KPNB1, LBR, LMNB1, MAD2L1, MAPK14, MARCKS, MCM2, MCM3, MCM5, MCM6, MKI67, NASP, NDC80, NOLC1, NUMA1, NUP50, NUP98, NUSAP1, PAFAH1B1, PBK, PDS5B, PML, POLA2, POLE, PRC1, PRIM2, PRMT5, RACGAP1, RAD21, RPA2, RPS6KA5, SFPQ, SLC12A2, SLC7A1, SLC7A5, SMARCC1, SMC1A, SMC2, SMC4, SQLE, SRSF10, SRSF2, SS18, STAG1, STMN1, SYNCRIP, TLE3, TMPO, TOP2A, TPX2, TRA2B, UBE2S, UCK2, UPF1, XPO1, YTHDC1
Column: mmc5.xlsx-G2M_LC-MSMS_5468-PROBE
Caption: See also Figures S3–S5 and Tables S2, S3, and **S4**  Table S4, GSEA Core Enrichment Genes, Related to Figure 4

Genes (140): ABL1, ARID4A, ATF5, ATRX, AURKA, AURKB, BARD1, BIRC5, BUB1, BUB3, CASP8AP2, CCNA2, CCNB2, CCNF, CDC20, CDC25A, CDC25B, CDC27, CDC45, CDC6, CDC7, CDK1, CDK4, CDKN1B, CDKN2C, CDKN3, CENPA, CENPE, CENPF, CHAF1A, CHEK1, CKS1B, CKS2, CTCF, CUL1, CUL4A, CUL5, DBF4, DKC1, DMD, DTYMK, E2F1, E2F2, EFNA5, ESPL1, EWSR1, EZH2, FBXO5, H2AX, H2AZ1, H2AZ2, H2BC12, HIF1A, HIRA, HMGA1, HMGB3, HMGN2, HMMR, HNRNPD, HSPA8, HUS1, ILF3, INCENP, KIF11, KIF15, KIF20B, KIF22, KIF23, KIF2C, KPNA2, LBR, LMNB1, MAD2L1, MARCKS, MCM2, MCM3, MCM5, MCM6, MEIS2, MKI67, MTF2, MYBL2, NASP, NDC80, NEK2, NOLC1, NUCLEOLIN, NUMA1, NUP50, NUSAP1, ODC1, ORC6, PBK, PDS5B, PLK1, PLK4, POLA2, POLE, POLQ, PRC1, PRIM2, PRMT5, RACGAP1, RAD21, RAD54L, RASAL2, RBL1, RBM14, RPA2, RPS6KA5, SFPQ, SLC38A1, SLC7A5, SMARCC1, SMC1A, SMC2, SMC4, SNRPD1, SQLE, SRSF10, SRSF2, STAG1, STIL, STMN1, SYNCRIP, TACC3, TENT4A, TFDP1, TLE3, TMPO, TOP1, TOP2A, TPX2, TRA2B, TRAIP, TROAP, TTK, UBE2C, UBE2S, XPO1
Column: mmc5.xlsx-G2M_RNASEQ_14304-PROBE
Caption: See also Figures S3–S5 and Tables S2, S3, and **S4**  Table S4, GSEA Core Enrichment Genes, Related to Figure 4

Genes (97): ABI1, ABR, ACTN4, AKAP13, ANLN, ARFGEF1, ARFIP2, ARHGAP5, ARHGEF12, ARHGEF2, ARHGEF7, BCAR1, BCR, BRCA2, CCDC88A, CD2AP, CDC42, CDK1, CENPE, CKAP5, CLASP1, CLIP1, CLIP2, CTTN, CYTH2, DLG1, DLGAP5, DOCK2, DST, DYNC1H1, ECT2, EPB41, EPB41L2, EZR, FLNA, FLNB, FSCN1, HOOK3, INCENP, ITSN1, KIF11, KIF20B, KIF22, KIF23, KIF2C, KIF5B, KLC1, KNTC1, LLGL1, LMNB1, LRPPRC, MAPRE1, MARCKS, MYH10, MYH9, MYO9B, NCK1, NCK2, NDC80, NF1, NUMA1, NUSAP1, PAFAH1B1, PALLD, PCM1, PCNT, PDLIM5, PRC1, RAB3GAP1, RABGAP1, RACGAP1, RALBP1, RANBP9, RFC1, RHOT2, ROCK1, SMC1A, SMC3, SMC4, SOS1, SPTAN1, SPTBN1, SSH2, SYNPO, TAOK2, TBCD, TOP2A, TPX2, TRIO, TUBA4A, TUBGCP2, TUBGCP3, TUBGCP6, VCL, WASF2, WASL, YWHAE
Column: mmc5.xlsx-MIT_SPIN_LC-MSMS_5468-PROBE
Caption: See also Figures S3–S5 and Tables S2, S3, and **S4**  Table S4, GSEA Core Enrichment Genes, Related to Figure 4

Genes (95): ABL1, ALMS1, ALS2, ANLN, ARFIP2, AURKA, BCAR1, BIN1, BIRC5, BUB1, CCDC88A, CCNB2, CD2AP, CDC27, CDC42, CDC42BPA, CDK1, CENPE, CENPF, CEP192, CEP250, CEP57, CEP72, CKAP5, CLASP1, CLIP1, CNTRL, CPAP, DLGAP5, DST, DYNC1H1, ECT2, EPB41, EPB41L2, ESPL1, EZR, FBXO5, FGD6, FSCN1, INCENP, ITSN1, KATNB1, KIF11, KIF15, KIF20B, KIF22, KIF23, KIF2C, KIF3C, KIFAP3, KLC1, KNTC1, KPTN, LMNB1, LRPPRC, MAPRE1, MARCKS, MID1, MYH10, NCK1, NCK2, NDC80, NEK2, NIN, NUMA1, NUSAP1, PCM1, PCNT, PIF1, PKD2, PLK1, PPP4R2, PRC1, PREX1, RACGAP1, RANBP9, RASAL2, RHOT2, ROCK1, SASS6, SMC1A, SMC3, SMC4, SPTAN1, SSH2, SUN2, TOP2A, TPX2, TRIO, TSC1, TTK, TUBGCP5, TUBGCP6, WASF1, YWHAE
Column: mmc5.xlsx-MIT_SPIN_RNASEQ_14304-PROBE
Caption: See also Figures S3–S5 and Tables S2, S3, and **S4**  Table S4, GSEA Core Enrichment Genes, Related to Figure 4

Paper: PMC6581744
